Paper: PMC10257421
Gene lists read by software from the paper's tables and supplementary files (Rummagene). Names were converted to human gene symbols, whatever the organism studied; row order is not kept.

Column: MOL2-17-1093-s003.xlsx-table_S1-Unnamed_5
Caption: using an established protocol [16, 17], and their detailed information is listed in Table **S1**  Table S1. List of metal isotope‐tagged antibodies for mass cytometry. Table S2. SDPs in serum of liver carcinoma patients after nsPEF ablation. Table S3. SDMs in serum of liver carcinoma patients after nsPEF ablation. Table S4. Significant metabolic pathway score of MNPs in tumor and para‐tumor tissues at different time points. Table S5. The expression of top 10 signature genes in nine MNP clusters. Table S6. Significant metabolic pathway score of nine MNP clusters  Click here for additional data file
Genes (6): BST2, CD4, SELL, CD19, CD86, CD8A

Column: MOL2-17-1093-s003.xlsx-table_S2-Unnamed_2
Genes (54): LBP, ALDH1A1, CPS1, SOD2, PRKCSH, SSC5D, ACAA2, LTA4H, MAN1A1, MTHFD1, SAA1, PSMB5, HEG1, AZU1, F9, ENO1, A1BG, ACTC1, LRG1, TIMP1, SAA4, CD14, GPI, SERPINA3, LUM, GSTO1, SAA2, PSMA2, ALDOB, VWF, PEPD, TMSB4X, GSS, TALDO1, STXBP5, SEMA4B, TKT, ORM1, MMP9, MSN, CALR, AGXT, AMY1A, C1RL, DCXR, GBE1, ACAT2, CRP, SERPINA1, SERPINB1, CES1, PSAP, ENG, TKFC
